Source: Rummagene, which extracts columns of genes from supplementary tables. Genes are given as human symbols even where the study used another organism, and not in the table's order.

Genes (2217): AAAS, AACS, AAMP, AARS1, AARS2, AASDHPPT, AATF, ABCD3, ABCE1, ABCF1, ABCF2, ABCF3, ABHD10, ABHD12, ABRACL, ACAA1, ACAA2, ACAD9, ACADSB, ACADVL, ACAT1, ACAT2, ACBD3, ACO2, ACOT13, ACOT7, ACOT9, ACOX1, ACP1, ACSF2, ACSL1, ACSL3, ACSS1, ACTN1, ACTN4, ACTR1A, ACTR1B, ACTR2, ACTR3, ADA, ADAM10, ADH5, ADH7, ADI1, ADISSP, ADK, ADNP, ADO, ADSL, ADSS2, AFDN, AFG3L2, AGL, AGPS, AGTRAP, AHCY, AHNAK, AHSA1, AIFM1, AIMP1, AIP, AK1, AK2, AK3, AK4, AKAP12, AKR1B1, AKT1, AKT3, ALAD, ALDH16A1, ALDH18A1, ALDH1B1, ALDH7A1, ALDH9A1, ALDOC, ALG1, ALG3, ALYREF, AMPD2, ANAPC7, ANK2, ANKRD28, ANLN, ANP32A, ANP32B, ANP32E, ANXA1, ANXA11, ANXA6, ANXA7, AP1G1, AP1M1, AP1S1, AP2A1, AP2A2, AP2M1, AP2S1, AP3B1, AP3D1, AP3S1, APEH, APEX1, API5, APMAP, APOBEC3C, APOD, APOE, APOL2, APOO, APPL1, APRT, ARF4, ARF5, ARF6, ARFGAP1, ARFGEF1, ARFGEF2, ARHGAP1, ARHGAP18, ARHGEF1, ARHGEF2, ARHGEF7, ARIH2, ARL1, ARL3, ARL6IP5, ARL8B, ARMC1, ARMC10, ARMC9, ARMCX3, ARPC1B, ARPC2, ARPC3, ARPC5, ARPC5L, ARRB1, ASAH1, ASAP1, ASCC3, ASL, ASPH, ATAD1, ATAD3A, ATG3, ATG7, ATL2, ATL3, ATM, ATOX1, ATP13A1, ATP1A1, ATP1B1, ATP1B3, ATP2A2, ATP5F1C, ATP5F1D, ATP5ME, ATP5MG, ATP5MK, ATP5PD, ATP5PF, ATP5PO, ATP6V0C, ATP6V0D1, ATP6V1A, ATP6V1B2, ATP6V1C1, ATP6V1E1, ATP6V1G1, ATP6V1H, ATXN10, ATXN2L, B2M, BAG2, BAG3, BANF1, BAZ1B, BCAP29, BCAP31, BCAS2, BCAT2, BCCIP, BCL2L13, BCLAF1, BCS1L, BDH2, BID, BIN1, BIRC6, BKGD, BLMH, BLVRA, BMS1, BOP1, BPNT2, BRAT1, BRCC3, BRK1, BROX, BST2, BTF3, BUB3, BUD31, BYSL, BZW2, C11orf68, C12orf57, C1QBP, C8orf33, CA8, CAB39, CACYBP, CAD, CALD1, CALU, CAMK2D, CAND1, CANX, CAP1, CAPN1, CAPN2, CAPNS1, CAPRIN1, CAPZA1, CAPZA2, CAPZB, CARHSP1, CARS1, CASP6, CAT, CAVIN1, CAVIN3, CBR1, CBS, CBX3, CC2D1A, CC2D1B, CCAR1, CCAR2, CCDC47, CCDC50, CCDC51, CCDC86, CCNH, CCT3, CCT4, CCT6A, CCT7, CCT8, CD109, CD151, CD2AP, CD44, CD59, CD81, CD9, CD99, CDC23, CDC27, CDC42BPB, CDC5L, CDC73, CDH2, CDIPT, CDK2, CDK4, CDK5, CDK5RAP3, CDS2, CDV3, CEBPZ, CELF1, CEMIP2, CEP170, CERS2, CERT1, CFAP20, CFL2, CGGBP1, CHAF1B, CHAMP1, CHCHD3, CHD4, CHERP, CHID1, CHMP2A, CHMP2B, CHMP4B, CHORDC1, CHRAC1, CHTOP, CIAO1, CIAPIN1, CIRBP, CISD2, CIT, CKAP2, CKAP4, CKAP5, CKS1B, CKS2, CLASP1, CLCN7, CLIC1, CLIC4, CLINT1, CLPB, CLPP, CLPTM1, CLTA, CLTB, CLTC, CMAS, CMBL, CMTR1, CNDP2, CNN2, CNN3, CNOT1, CNOT12, CNOT9, CNP, CNPY2, COASY, COIL, COL4A2, COLGALT1, COMMD4, COMMD9, COMT, COPA, COPB1, COPB2, COPE, COPG2, COPS2, COPS3, COPS4, COPS5, COPS6, COPS7A, COPS8, COPZ1, CORO1C, COTL1, COX14, COX17, COX4I1, COX5A, COX5B, COX6B1, COX6C, COX7A2, COX7A2L, COX7C, COXFA4, CPD, CPNE1, CPNE3, CPOX, CPPED1, CPSF1, CPSF3, CPSF6, CPSF7, CPT1A, CPT2, CPVL, CRELD2, CRIP2, CRK, CRKL, CROCC, CRTAP, CRYZ, CS, CSE1L, CSK, CSNK2A2, CSPG4, CSRP2, CSTB, CSTF1, CSTF2, CSTF3, CTBP1, CTBP2, CTDP1, CTNNA1, CTNNA2, CTNNB1, CTNNBL1, CTPS1, CTSB, CTSC, CTSZ, CUL1, CUL2, CUL3, CUL4A, CUL4B, CUTA, CWC22, CYB5A, CYB5R1, CYB5R3, CYC1, CYCS, CYFIP1, CYP27A1, CYP51A1, CZIB, DAB2, DAD1, DAP3, DARS1, DARS2, DBI, DBN1, DCAF13, DCK, DCPH1, DCPS, DCTD, DCTN3, DCTN4, DCTPP1, DCUN1D1, DCXR, DDB1, DDB2, DDI2, DDOST, DDRGK1, DDX1, DDX17, DDX18, DDX21, DDX23, DDX24, DDX27, DDX42, DDX46, DDX52, DDX54, DDX56, DDX6, DEK, DENR, DERA, DERL1, DFFA, DHCR7, DHPS, DHRS7, DHX15, DHX29, DHX30, DHX36, DHX38, DHX9, DIABLO, DIAPH1, DIP2B, DIS3L2, DKC1, DLAT, DLD, DLG1, DLST, DNAJA1, DNAJA2, DNAJA3, DNAJB1, DNAJB11, DNAJB2, DNAJC10, DNAJC11, DNAJC13, DNAJC2, DNAJC3, DNAJC5, DNAJC7, DNAJC8, DNASE2, DNM2, DNMT1, DNPEP, DNPH1, DNTTIP2, DOCK1, DOCK7, DPAGT1, DPM1, DPP7, DPP9, DPY30, DPYSL2, DRAP1, DRG1, DRG2, DSTYK, DTD1, DTX3L, DTYMK, DUSP23, DUSP3, DUT, DYNC1H1, DYNC1I2, DYNC1LI2, DYNLT1, EBNA1BP2, EBP, ECE1, ECH1, ECHDC1, ECHS1, ECM1, EDC4, EDF1, EEA1, EEF1A2, EEF1D, EEF1G, EEF2, EFHD2, EGFR, EHD1, EHD2, EHD4, EIF2A, EIF2AK2, EIF2B1, EIF2B2, EIF2B3, EIF2B5, EIF2S1, EIF2S2, EIF3D, EIF3E, EIF3F, EIF3G, EIF3I, EIF3K, EIF3L, EIF3M, EIF4A1, EIF4A2, EIF4B, EIF4E, EIF4H, EIF5, EIF5B, EIF6, EIPR1, ELAC2, ELAVL1, ELOB, ELOC, ELOVL1, ELP2, ELP3, EMC1, EMC2, EMC3, EMD, EMG1, EML2, EML4, ENAH, ENG, ENO1, ENO2, ENOPH1, ENSA, ENY2, EPB41L3, EPHA2, EPHX1, EPN1, EPRS1, EPS15, EPS15L1, EPS8, ERAP2, ERC1, ERGIC1, ERGIC3, ERH, ERLIN2, ERO1A, ERP44, ESD, ESYT2, ETF1, ETFA, ETFB, ETHE1, EWSR1, EXOC2, EXOC4, EXOC5, EXOSC10, EXOSC2, EXOSC3, EXOSC4, EXOSC5, EXOSC6, EXOSC7, EXOSC9, F13A1, FABP5, FADD, FAF1, FAF2, FAH, FAHD1, FAHD2A, FAM114A2, FAM120A, FAM162A, FAM3C, FAM50A, FAM91A1, FANCI, FAR1, FARP1, FARSB, FASN, FASTKD4, FAU, FBL, FBXO22, FDFT1, FDPS, FDXR, FEN1, FH, FHIP2A, FHL1, FHOD1, FIBP, FIP1L1, FIS1, FKBP11, FKBP15, FKBP1A, FKBP2, FKBP3, FKBP4, FKBP5, FKBP7, FKBP8, FKBP9, FLII, FLNC, FLOT1, FMN1, FMR1, FNDC3A, FNTA, FSCN1, FSD1, FTSJ3, FUBP1, FUS, FXR1, FXR2, G3BP2, GAA, GABARAP, GADD45GIP1, GALE, GALK2, GALNT2, GAPVD1, GART, GATAD2B, GATD3, GBA1, GBE1, GBF1, GCC2, GCLC, GCLM, GCSH, GDAP1, GDF15, GDI1, GDI2, GEMIN4, GEMIN5, GET3, GFPT1, GFUS, GGA1, GGH, GINS3, GIPC1, GIT1, GLA, GLB1, GLG1, GLOD4, GLRX3, GLS, GM2A, GMFB, GMPPA, GMPPB, GMPS, GNA11, GNA13, GNAI3, GNB1, GNB2, GNB4, GNG12, GNL2, GNPDA1, GNPDA2, GOLGA2, GOLGA3, GOLGA4, GOLGB1, GOLIM4, GOLPH3, GOLT1B, GOPC, GORASP2, GOT2, GPD1L, GPD2, GPHN, GPNMB, GPR143, GPS1, GPX1, GPX4, GRB2, GRHPR, GRN, GRPEL1, GRSF1, GSDME, GSK3B, GSN, GSPT1, GSTM3, GTF2F1, GTF2F2, GTF2I, GTF3C3, GTPBP1, GTPBP4, GYG1, GYS1, H1-0, H1-1, H1-10, H1-5, H3-7, HACD3, HACL2, HADH, HADHA, HADHB, HAGH, HAT1, HBS1L, HCFC1, HDAC1, HDAC2, HDGF, HDGFL2, HDHD5, HDLBP, HEATR1, HEBP1, HEBP2, HECTD3, HEXA, HEXB, HEXIM1, HGS, HIBADH, HIBCH, HINT1, HINT2, HK1, HM13, HMBS, HMGA1, HMGA2, HMGB2, HMGB3, HMGCL, HMGCS1, HMOX1, HMOX2, HNRNPA0, HNRNPA3, HNRNPAB, HNRNPH1, HNRNPH2, HNRNPK, HNRNPL, HNRNPU, HOOK3, HP1BP3, HPDL, HPRT1, HS1BP3, HSD17B10, HSD17B11, HSD17B12, HSD17B4, HSDL2, HSP90AB1, HSPA14, HSPA4L, HSPBP1, HSPD1, HSPE1-MOB4, HUWE1, HYOU1, IAH1, IARS2, ICAM1, IDE, IDH2, IDH3A, IDH3B, IDI1, IFIT1, IFIT5, IFT25, IFT27, IGF2BP1, IGF2BP2, IGF2BP3, IGF2R, IGFBP7, IGSF8, IKBIP, IKBKG, ILF2, ILF3, IMMT, IMPA1, IMPDH2, INPP4B, INPP5F, INTS11, INTS3, IPO11, IPO4, IPO7, IPO8, IPO9, IQGAP3, IRGQ, IRS2, ISG15, ISOC1, ISOC2, IST1, ISYNA1, ITCH, ITGA2, ITGA3, ITGA5, ITGA6, ITGAV, ITGB1, ITGB5, ITPA, ITPR2, ITPR3, IVD, IVNS1ABP, JAGN1, JMJD6, JPT1, KANK2, KARS1, KCNAB2, KDM1A, KGD4, KHDRBS1, KHSRP, KIF11, KIF23, KIFBP, KIFC1, KPNA1, KPNA2, KPNA3, KPNA4, KPNB1, KRR1, KRT18, KTN1, L1CAM, LACTB, LACTB2, LAMB1, LAMC1, LAMP1, LAMP2, LAMTOR1, LAMTOR3, LAMTOR5, LANCL1, LANCL2, LARP1, LARP4, LARP4B, LARP7, LARS1, LAS1L, LASP1, LBR, LDHB, LEMD2, LETM1, LGALS1, LGALS3BP, LIG1, LIG3, LIMA1, LIMD1, LIMS1, LIPA, LMAN1, LMAN2, LMCD1, LMF2, LMNA, LMNB1, LMNB2, LMO7, LNPEP, LONP1, LPCAT2, LPP, LPXN, LRBA, LRP1, LRPAP1, LRPPRC, LRRC40, LRRC47, LRRC57, LRRC59, LRRFIP1, LRRFIP2, LSM1, LSM12, LSM14A, LSM2, LSM3, LSM4, LSM6, LSM8, LSS, LTA4H, LUZP1, LXN, LYAR, LYPLA1, LYPLA2, LZIC, LZTFL1, LZTS1, M6PR, MACF1, MACROD1, MACROH2A1, MAD2L1, MAFF, MAGED2, MAGT1, MAN2A1, MAN2B1, MANF, MAP1S, MAP2K1, MAP2K2, MAP2K3, MAP4, MAPK1, MAPK14, MAPRE1, MAPRE2, MARCKS, MARCKSL1, MAT2A, MAT2B, MAVS, MBD3, MBOAT7, MCAM, MCAT, MCCC2, MCFD2, MCM2, MCM4, MCM5, MCM6, MCM7, MCMBP, MCTS1, MCU, MDH2, ME1, ME2, MED4, MELTF, MEMO1, MESD, METAP2, METTL3, MFGE8, MFN2, MGST1, MGST3, MICAL1, MINPP1, MIPEP, MITF, MIX23, MKI67, MLANA, MLEC, MME, MMP14, MMS19, MMUT, MOCS2, MOSPD2, MOV10, MPI, MPST, MPZL1, MRE11, MRI1, MRPL1, MRPL11, MRPL13, MRPL14, MRPL15, MRPL16, MRPL17, MRPL18, MRPL19, MRPL20, MRPL21, MRPL23, MRPL24, MRPL28, MRPL3, MRPL37, MRPL39, MRPL4, MRPL41, MRPL43, MRPL44, MRPL45, MRPL46, MRPL47, MRPL48, MRPL49, MRPL50, MRPL53, MRPL58, MRPL9, MRPS10, MRPS14, MRPS15, MRPS18A, MRPS18B, MRPS2, MRPS21, MRPS22, MRPS23, MRPS25, MRPS27, MRPS28, MRPS30, MRPS31, MRPS34, MRPS35, MRPS6, MRPS7, MRPS9, MSH2, MSI2, MSTO1, MTA1, MTA2, MTAP, MTCH2, MTDH, MTHFD1L, MTREX, MTX1, MTX2, MVP, MXRA7, MYBBP1A, MYCBP, MYDGF, MYH10, MYH14, MYH9, MYL6, MYLK, MYO1B, MYO1E, MYO5A, MYOF, NAA10, NAA25, NAA50, NAE1, NAGA, NAGK, NAP1L1, NAP1L4, NAPA, NAPG, NAPRT, NARS1, NARS2, NAT10, NAXE, NCAPD2, NCAPG, NCAPH, NCBP1, NCDN, NCEH1, NCKAP1, NCKIPSD, NCLN, NCSTN, NDE1, NDUFA10, NDUFA11, NDUFA12, NDUFA13, NDUFA5, NDUFA6, NDUFA7, NDUFA8, NDUFA9, NDUFAB1, NDUFAF2, NDUFAF4, NDUFB1, NDUFB10, NDUFB11, NDUFB3, NDUFB4, NDUFB9, NDUFS1, NDUFS2, NDUFS4, NDUFS5, NDUFS6, NDUFS7, NDUFS8, NDUFV1, NDUFV2, NDUFV3, NECAP2, NEDD4L, NEDD8, NEK7, NELFB, NES, NEU1, NFIC, NFKB2, NFS1, NFU1, NHERF1, NHLRC2, NIFK, NIP7, NIT1, NLE1, NLN, NMD3, NME1, NMT1, NNT, NOC2L, NOC3L, NOC4L, NOL11, NOL3, NOL6, NOLC1, NONO, NOP16, NOP2, NOP53, NOP56, NOP58, NOSIP, NPC1, NPC2, NPEPPS, NPLOC4, NPM1, NPM3, NQO1, NRBP1, NRDC, NRM, NSDHL, NSF, NSUN2, NT5C2, NT5DC1, NT5DC2, NT5DC3, NT5E, NUCB1, NUCLEOLIN, NUDCD1, NUDCD2, NUDT1, NUDT2, NUDT21, NUDT5, NUFIP2, NUP107, NUP133, NUP153, NUP155, NUP160, NUP188, NUP205, NUP210, NUP35, NUP37, NUP43, NUP54, NUP58, NUP85, NUP88, NUP93, NUP98, NUTF2, NXF1, OAT, OCIAD1, OGA, OGDH, OGFR, OGT, OPA1, OPTN, OSBP, OSTF1, OTUD6B, OXA1L, OXSR1, P2RX7, P4HA1, P4HB, PA2G4, PABPC4, PABPN1, PACSIN2, PACSIN3, PAFAH1B1, PAFAH1B3, PAGE5, PAICS, PAIP1, PAK1IP1, PAK2, PALLD, PANK4, PAPSS1, PAPSS2, PARN, PARP1, PARP9, PARVA, PATL1, PBDC1, PC, PCBP1, PCK2, PCMT1, PCNA, PCNP, PCYOX1, PCYT2, PDAP1, PDCD10, PDCD11, PDCD4, PDCD5, PDCD6, PDCL3, PDE12, PDE6D, PDHB, PDHX, PDIA5, PDIA6, PDLIM4, PDLIM7, PDS5A, PDS5B, PDXDC1, PEA15, PEF1, PELP1, PEPD, PES1, PEX11B, PEX14, PFAS, PFDN1, PFDN2, PFDN4, PFDN5, PFKL, PFKM, PFKP, PFN1, PFN2, PGAM5, PGD, PGLS, PGM1, PGM2, PGM3, PGP, PGRMC1, PGRMC2, PHB2, PHF5A, PHF6, PI4K2A, PICALM, PIGS, PIGT, PIK3C2A, PIK3R4, PIN1, PIP4K2A, PIP4K2C, PIR, PITHD1, PITPNB, PITRM1, PKN2, PLA2G4A, PLAA, PLBD2, PLD3, PLIN3, PLOD1, PLOD2, PLPBP, PLRG1, PLS3, PMEL, PMM2, PMPCA, PMVK, PNN, PNO1, PNPT1, POFUT1, POGLUT3, POGZ, POLD1, POLD2, POLDIP2, POLE3, POLR1A, POLR1C, POLR1E, POLR2A, POLR2B, POLR2C, POLR2E, POLR2G, POLR2H, PON2, POP1, PPA2, PPAT, PPCS, PPFIA1, PPFIBP1, PPIA, PPID, PPIF, PPIH, PPIL1, PPIL3, PPIL4, PPM1F, PPM1G, PPME1, PPP1CA, PPP1CC, PPP1R12A, PPP1R7, PPP2CB, PPP2R1A, PPP2R2A, PPP2R5C, PPP2R5D, PPP2R5E, PPP3CA, PPP5C, PPP6C, PPT1, PQBP1, PRAF2, PRCP, PRDX1, PRDX3, PREB, PREP, PREPL, PRIM1, PRIM2, PRKAA1, PRKAG1, PRKAR2A, PRKCD, PRKCSH, PRKDC, PRKRA, PRMT3, PRMT5, PROCR, PRORP, PRP4K, PRPF19, PRPF3, PRPF31, PRPF38B, PRPF4, PRPF40A, PRPF6, PRPF8, PRPS1, PRPS2, PRPSAP1, PRPSAP2, PRRC1, PRRC2C, PRXL2A, PSAP, PSAT1, PSIP1, PSMA2, PSMA3, PSMA4, PSMA5, PSMA6, PSMB1, PSMB2, PSMB3, PSMB4, PSMB5, PSMB6, PSMB7, PSMC1, PSMC2, PSMC3, PSMC4, PSMC5, PSMD1, PSMD10, PSMD11, PSMD12, PSMD14, PSMD3, PSMD4, PSMD5, PSMD6, PSMD7, PSMD9, PSME1, PSME2, PSMF1, PSMG1, PSMG2, PSPC1, PSPH, PTBP1, PTCD3, PTDSS1, PTGES2, PTGES3, PTK7, PTMS, PTPA, PTPN1, PTPN11, PTPN23, PTRH2, PTRHD1, PUM3, PURA, PURB, PUS1, PUS7, PVR, PWP1, PWP2, PXN, PYCARD, PYCR3, PYGB, PYGL, PYM1, QDPR, QKI, QNG1, QSOX2, QTRT2, RAB10, RAB14, RAB18, RAB1A, RAB1B, RAB21, RAB23, RAB27A, RAB32, RAB34, RAB35, RAB38, RAB3GAP1, RAB3GAP2, RAB5B, RAB5C, RAB6A, RAB7A, RAB8A, RAB8B, RAB9A, RABEP1, RABEP2, RABGAP1, RABGGTA, RABL6, RACK1, RAD21, RAD23A, RAD23B, RAD50, RAE1, RAI14, RALA, RALB, RAN, RANBP1, RANBP2, RANBP3, RANGAP1, RAP1A, RAP1B, RAP1GDS1, RARS1, RAVER1, RB1, RBBP4, RBBP7, RBM14, RBM17, RBM19, RBM22, RBM25, RBM28, RBM3, RBM34, RBMX, RBMXL1, RCC1, RCC2, RCL1, RCN2, RCN3, RDH11, RDH13, RDH14, RDX, RECQL, REEP5, RELA, RELCH, RENBP, RER1, RETSAT, REXO2, RFC2, RFC3, RFC4, RFC5, RFT1, RGS10, RHEB, RHOT2, RIC8A, RIF1, RIOX2, RMDN1, RNF20, RNF213, RNF40, RNH1, RNMT, RNPEP, RO60, ROCK2, ROMO1, RPA1, RPA2, RPA3, RPE, RPF2, RPL10, RPL10A, RPL11, RPL12, RPL13, RPL15, RPL18, RPL18A, RPL19, RPL21, RPL22, RPL22L1, RPL23, RPL23A, RPL26L1, RPL27, RPL28, RPL29, RPL30, RPL31, RPL32, RPL34, RPL35A, RPL36, RPL37A, RPL38, RPL4, RPL5, RPL6, RPL7, RPL7L1, RPL8, RPL9, RPLP1, RPLP2, RPN1, RPN2, RPP30, RPRD1B, RPRD2, RPS11, RPS12, RPS13, RPS14, RPS15, RPS15A, RPS17, RPS18, RPS19, RPS20, RPS21, RPS23, RPS24, RPS25, RPS27, RPS28, RPS29, RPS3, RPS3A, RPS4X, RPS5, RPS6, RPS6KA1, RPS6KA3, RPS6KA5, RPS7, RPS8, RPS9, RRAS, RRAS2, RRBP1, RRM1, RRP1, RRP12, RRP15, RRP1B, RRP7A, RRP8, RRP9, RRS1, RSL1D1, RSU1, RTCA, RTCB, RTF2, RTN2, RTN3, RTRAF, RUVBL1, RUVBL2, S100A1, S100A10, S100A13, S100A4, S100A6, S100B, SACK1H, SACM1L, SAE1, SAFB, SAMHD1, SAMM50, SAP18, SARS2, SART1, SART3, SBDS, SCAMP2, SCAMP3, SCARB1, SCARB2, SCCPDH, SCD, SCFD1, SCO2, SCOC, SCP2, SCRIB, SCRN1, SDCBP, SDF4, SDHA, SDHB, SDHC, SEC13, SEC22B, SEC23B, SEC23IP, SEC24A, SEC24C, SEC24D, SEC61B, SEC63, SEH1L, SEL1L, SEPHS1, SERPINB6, SERPINE2, SERPINH1, SETD3, SF1, SF3A1, SF3A2, SF3A3, SF3B1, SF3B3, SF3B5, SF3B6, SFPQ, SFXN1, SFXN3, SGTA, SH3BP4, SH3GL1, SH3GLB1, SH3PXD2B, SHMT1, SHTN1, SIL1, SIN3A, SKIC3, SKIC8, SKP1, SLC12A2, SLC16A3, SLC16A6, SLC1A4, SLC25A1, SLC25A11, SLC25A12, SLC25A13, SLC25A20, SLC25A24, SLC25A3, SLC25A4, SLC25A5, SLC25A6, SLC27A1, SLC27A3, SLC2A1, SLC30A7, SLC33A1, SLC35A4, SLC35B2, SLC38A2, SLC39A7, SLC3A2, SLC44A1, SLC4A7, SLC75A1, SLC7A1, SLFN5, SLIRP, SLK, SMARCA4, SMARCA5, SMARCC1, SMARCC2, SMARCE1, SMC3, SMC4, SMCHD1, SMS, SMU1, SNAP23, SNAP29, SND1, SNF8, SNRNP200, SNRPA, SNRPA1, SNRPB2, SNRPC, SNRPD1, SNRPD2, SNRPD3, SNRPF, SNTB2, SNU13, SNW1, SNX1, SNX12, SNX18, SNX2, SNX27, SNX3, SNX30, SNX4, SNX5, SNX6, SNX8, SNX9, SOAT1, SOD2, SON, SORT1, SOX10, SP100, SPAG9, SPARC, SPART, SPCS1, SPCS2, SPCS3, SPR, SPRYD4, SPTAN1, SPTBN1, SPTLC1, SRA1, SRI, SRM, SRP14, SRP19, SRP54, SRP68, SRPK2, SRPRA, SRPRB, SRRM1, SRRT, SRSF1, SRSF7, SRSF9, SRXN1, SSB, SSBP1, SSR1, SSR4, SSRP1, STAM, STAMBP, STAT1, STAT3, STAT6, STAU1, STIM1, STK10, STMN1, STOM, STOML2, STRAP, STT3B, STUB1, STX12, STX7, STX8, STXBP2, SUCLG1, SUCLG2, SUGT1, SUMO1, SUPT16H, SUPT5H, SURF4, SUZ12, SVIL, SWAP70, SYAP1, SYNE1, SYNGR2, SYNM, TAF15, TAGLN2, TALDO1, TAP1, TAPBP, TARBP2, TARS2, TATDN1, TBC1D13, TBC1D23, TBC1D5, TBCA, TBCB, TBCD, TBCE, TBL1XR1, TBL2, TBL3, TCEA1, TCERG1, TCIRG1, TCOF1, TCP1, TDRD7, TECR, TELO2, TES, TEX10, TFAM, TFB2M, TFCP2, TGOLN2, THEM4, THEM6, THOC2, THOC3, THOC6, THOP1, THRAP3, THUMPD3, TIAL1, TIGAR, TIMCC, TIMM10, TIMM13, TIMM50, TIMM8B, TIMM9, TIMMDC1, TIPRL, TJP2, TK1, TLN1, TM9SF2, TM9SF4, TMCO1, TMED1, TMED10, TMED3, TMED4, TMED5, TMED9, TMEM109, TMEM14C, TMEM165, TMEM167A, TMEM214, TMEM263, TMEM70, TMEM97, TMPO, TMTC3, TMX2, TMX3, TMX4, TNPO1, TNPO3, TOLLIP, TOM1, TOMM34, TOMM40, TOMM5, TOMM70, TOP1, TOP2A, TOP2B, TOR1AIP2, TP53BP1, TP53I3, TPD52L2, TPM1, TPMT, TPP1, TPP2, TPR, TPT1, TRAM1, TRAPPC3, TRIM2, TRIM28, TRIM32, TRIM33, TRIM47, TRIO, TRIOBP, TRIP12, TRIP13, TRMT1, TRMT10C, TRMT2A, TRMT5, TRMT6, TRNT1, TRPV2, TSFM, TSLIG3A, TSLIG3B, TSN, TSR1, TTC1, TTLL12, TUBB3, TUBB4A, TUBB6, TUBB8, TUBGCP2, TUBGCP3, TUFM, TWF1, TWF2, TXLNA, TXN, TXN2, TXNDC12, TXNDC17, TXNDC9, TXNRD1, TYMS, TYRP1, U2AF2, U2SURP, UAP1, UBA2, UBA5, UBAP2L, UBE2A, UBE2C, UBE2H, UBE2I, UBE2J1, UBE2L3, UBE2L6, UBE2M, UBE2O, UBE2R2, UBE2S, UBE2T, UBE2Z, UBL5, UBLCP1, UBQLN1, UBQLN2, UBR4, UBR7, UBTF, UBXN7, UCHL3, UCHL5, UFC1, UFL1, UFM1, UFSP2, UGDH, UGGT1, UHRF1, UMPS, UNC45A, UPF1, UPP1, UQCC2, UQCR10, UQCRB, UQCRC1, UQCRC2, UQCRH, UQCRQ, UROD, USP10, USP14, USP24, USP39, USP48, USP5, USP7, USP9X, UTP14A, UTP15, UTP18, UTP20, UTP4, UTRN, VAPA, VAPB, VARS1, VASP, VAT1, VBP1, VDAC1, VDAC2, VDAC3, VKORC1, VKORC1L1, VPS18, VPS25, VPS26A, VPS28, VPS37B, VPS45, VPS4B, VPS51, VRK1, VTA1, WARS1, WASF2, WASHC3, WASHC4, WASHC5, WBP11, WBP2, WDFY1, WDR12, WDR18, WDR26, WDR3, WDR33, WDR36, WDR43, WDR5, WDR75, WDR77, WFS1, XPNPEP1, XPO1, XPO4, XPO5, XPO7, XPOT, XRCC5, XRCC6, XRN2, YARS1, YARS2, YBX1, YIPF5, YKT6, YTHDF2, YWHAG, YWHAH, YWHAQ, YWHAZ, ZC3H11A, ZC3H15, ZC3HAV1, ZC3HAV1L, ZFR, ZFYVE16, ZMPSTE24, ZNF207, ZNF326, ZNF622, ZPR1, ZRANB2, ZW10, ZYG11B, ZYX
Column: 12943_2019_1088_MOESM9_ESM.csv--Gene_names
Caption: Additional file 9: Table S4. List of protein expression of genes in ocular melanoma cells and normal cells according to the Label-free MS

Paper: PMC6854757 (part 1 of 2)
